Source: Rummagene, which extracts columns of genes from supplementary tables. Genes are given as human symbols even where the study used another organism, and not in the table's order.

Genes (2058): AAAS, AAMP, AARS1, AARS2, AASDHPPT, AATF, ABCB10, ABCB7, ABCE1, ABCF1, ABCG1, ABHD11, ABHD17A, ABT1, ACD, ACIN1, ACOT12, ACTB, ACTL6A, ACTR10, ACTR1A, ACTR1B, ACTR2, ACTR3, ACTR6, ACTR8, ADAT2, ADAT3, ADRM1, ADSL, AFG2A, AFG2B, AFG3L2, AGAP5, AGAP6, AHCTF1, AHCY, AIFM1, AIRIM, AK6, AKIRIN2, ALDOA, ALG1, ALG11, ALG13, ALG14, ALG2, ALYREF, ANAPC1, ANAPC10, ANAPC11, ANAPC13, ANAPC15, ANAPC2, ANAPC4, ANAPC5, ANKLE2, ANKRD11, ANKRD20A1, ANKRD36B, ANKRD49, ANKS6, ANLN, AP2M1, AP2S1, AQP7, AQR, ARCN1, ARF4, ARFRP1, ARGFX, ARGLU1, ARHGAP11B, ARID3A, ARIH1, ARL2, ARL4D, ARMC6, ARMC7, ARPC2, ARPC3, ARPC4, ASF1B, ATF4, ATL2, ATP1A1, ATP2A2, ATP6AP1, ATP6AP2, ATP6V0B, ATP6V0C, ATP6V0D1, ATP6V1A, ATP6V1B2, ATP6V1C1, ATP6V1D, ATP6V1E1, ATP6V1F, ATP6V1G1, ATP6V1H, ATR, ATRIP, AURKA, AURKAIP1, AURKB, BANF1, BANP, BAP1, BARD1, BBLN, BCAR1, BCAS2, BCL2L1, BCLAF1, BCS1L, BDP1, BET1, BIRC5, BMS1, BNIP1, BOP1, BORA, BPTF, BRCA1, BRCA2, BRD4, BRD8, BRF1, BRF2, BRIP1, BRIX1, BRK1, BTF3, BTF3L4, BUB1, BUB1B, BUB3, BUD13, BUD31, BYSL, C16orf86, C17orf58, C19orf25, C19orf53, C1D, C1QBP, C1QTNF4, C6orf15, C9orf78, CA5A, CACNB3, CACTIN, CADM4, CAMLG, CAP1, CAPZB, CARS1, CBLL1, CBLN1, CBX1, CCAR1, CCDC137, CCDC144A, CCDC174, CCDC59, CCDC78, CCDC86, CCNA2, CCNB1, CCND1, CCNH, CCNK, CCNL1, CCP110, CCT2, CCT3, CCT4, CCT5, CCT6A, CCT7, CCT8, CD2BP2, CD8B, CDAN1, CDC123, CDC16, CDC20, CDC23, CDC26, CDC27, CDC37, CDC40, CDC42, CDC45, CDC5L, CDC6, CDC7, CDC73, CDCA5, CDCA8, CDIPT, CDK1, CDK11A, CDK2, CDK7, CDK9, CDT1, CEBPZ, CENATAC, CENPA, CENPC, CENPE, CENPH, CENPI, CENPK, CENPN, CENPT, CENPW, CEP131, CEP152, CEP192, CEP43, CEP68, CEP85, CEP97, CFAP20, CFDP1, CFL1, CHAF1A, CHAF1B, CHCHD1, CHCHD2, CHCHD4, CHD4, CHEK1, CHERP, CHLSN, CHMP1A, CHMP2A, CHMP3, CHMP4B, CHMP5, CHMP6, CHMP7, CHORDC1, CHTF18, CHTF8, CHTOP, CIAO1, CIAPIN1, CINP, CKAP5, CLASRP, CLK2, CLNS1A, CLP1, CLSPN, CLTC, CMPK1, CMTR1, CNIH4, CNN2, CNOT1, CNOT2, CNOT3, CNOT9, COA5, COA7, COASY, COG1, COG2, COG3, COG4, COG6, COG8, COPA, COPB1, COPB2, COPE, COPG1, COPS2, COPS3, COPS4, COPS5, COPS6, COPS8, COPZ1, COQ2, COQ4, COQ5, COX11, COX15, COX17, COX5A, COX5B, COX6A1, COX6C, COX7B, COX7C, COXFA4, CPAMD8, CPNE7, CPOX, CPSF1, CPSF2, CPSF3, CPSF4, CPSF6, CRCP, CRIPTO, CRKL, CRLS1, CRNKL1, CS, CSE1L, CSH2, CSNK1A1, CSNK2B, CSTF1, CSTF3, CTAGE9, CTBP2, CTCF, CTDP1, CTNNBL1, CTPS1, CTR9, CTU2, CUL1, CUL2, CUL3, CUL7, CWC22, CWC25, CWF19L2, CXXC1, CYC1, CYCS, CYFIP1, CYP2A13, CYP4F11, CYS1, DAD1, DAP3, DARS1, DBF4, DBR1, DCAF6, DCLRE1B, DCTN1, DCTN2, DCTN3, DCTN4, DCTN5, DCTN6, DDB1, DDN, DDOST, DDX1, DDX10, DDX11, DDX18, DDX19A, DDX19B, DDX20, DDX21, DDX23, DDX24, DDX27, DDX3X, DDX41, DDX42, DDX46, DDX47, DDX49, DDX5, DDX51, DDX52, DDX54, DDX55, DDX56, DDX59, DDX6, DENR, DERL2, DHDDS, DHFR, DHODH, DHPS, DHX15, DHX16, DHX33, DHX36, DHX37, DHX8, DHX9, DICER1, DIDO1, DIMT1, DIS3, DKC1, DMAP1, DMRTA2, DNAAF10, DNAJA1, DNAJA3, DNAJC11, DNAJC17, DNAJC8, DNAJC9, DNLZ, DNM1, DNM1L, DNM2, DNMT1, DNTTIP2, DOHH, DOLK, DONSON, DPAGT1, DPH1, DPH2, DPH3, DPH6, DPM2, DPPA2, DPY19L2, DR1, DRAP1, DRG1, DSN1, DTL, DTYMK, DUT, DUX4, DYNC1H1, DYNC1I2, DYNLL1, DYNLRB1, E2F6, E4F1, EARS2, EBNA1BP2, ECD, ECT2, EDC4, EEF1A1, EEF1B2, EEF1G, EEF2, EEF2KMT, EEFSEC, EFL1, EFTUD2, EGLN2, EIF1, EIF1AD, EIF1AX, EIF2B1, EIF2B2, EIF2B3, EIF2B4, EIF2B5, EIF2S1, EIF2S2, EIF2S3, EIF3A, EIF3B, EIF3CL, EIF3D, EIF3E, EIF3F, EIF3G, EIF3H, EIF3I, EIF3J, EIF3L, EIF3M, EIF4A1, EIF4A3, EIF4B, EIF4E, EIF4G1, EIF4G2, EIF5, EIF5A, EIF6, ELAC2, ELL, ELOB, ELOC, ELP2, ELP3, ELP5, ELP6, EMC1, EMC3, EMC4, EMC7, ENO1, EP400, EPOP, EPRS1, ERAL1, ERCC2, ERCC3, ERH, ESF1, ESPL1, ESPN, ETF1, EWSR1, EXOC1, EXOC2, EXOC3, EXOC4, EXOC5, EXOC7, EXOC8, EXOSC1, EXOSC10, EXOSC2, EXOSC3, EXOSC4, EXOSC5, EXOSC6, EXOSC7, EXOSC8, EXOSC9, F8A1, FAF2, FAM133B, FAM229A, FAM32A, FAM50A, FAM86B1, FARS2, FARSA, FARSB, FASTKD5, FAU, FBL, FBLIM1, FBXO5, FCF1, FDPS, FDXR, FEN1, FIP1L1, FNBP4, FNTA, FNTB, FOLR3, FOXD4, FOXD4L6, FOXL2, FRG2, FTSJ3, FXN, GABPA, GAGE12J, GAGE2A, GAK, GALP, GAPDH, GAR1, GBF1, GCN1, GEMIN4, GEMIN5, GEMIN6, GEMIN7, GEMIN8, GET1, GET3, GFER, GFM1, GGPS1, GGTLC2, GINS1, GINS2, GINS3, GINS4, GJA3, GLE1, GLI4, GLMN, GLRX5, GMPPB, GMPS, GNB1L, GNL2, GNL3, GNL3L, GNPNAT1, GOLGA6A, GOLGA6L1, GOLGA6L10, GOLGA8K, GOLGA8N, GOLGA8R, GON4L, GOSR2, GPKOW, GPN1, GPN2, GPN3, GPR61, GPS1, GRB2, GRPEL1, GRSF1, GRWD1, GSDMA, GSPT1, GTF2A1, GTF2A2, GTF2B, GTF2E1, GTF2E2, GTF2F1, GTF2F2, GTF2H1, GTF2H2, GTF2H3, GTF2H4, GTF3A, GTF3C1, GTF3C2, GTF3C3, GTF3C4, GTF3C5, GTF3C6, GTPBP4, GUK1, H2AC18, H2AC20, H2AC4, H2AX, H2AZ1, H2BC11, H2BC13, H2BC14, H2BC15, H2BC18, H2BC21, H2BC3, HAMP, HAPLN2, HARS1, HARS2, HAUS1, HAUS3, HAUS4, HAUS5, HAUS6, HAUS7, HAUS8, HCFC1, HCRTR1, HDAC3, HEATR1, HECTD1, HEMK2, HGS, HINFP, HIRA, HJURP, HMGA1, HMGB1, HMGCR, HMGCS1, HMGN2, HNRNPC, HNRNPH1, HNRNPK, HNRNPL, HNRNPM, HNRNPR, HNRNPU, HOXC10, HS6ST1, HSCB, HSD17B10, HSD17B12, HSF1, HSP90B1, HSPA14, HSPA5, HSPA9, HSPD1, HSPE1, HTATSF1, HUS1, HUWE1, HYOU1, HYPK, IARS1, IARS2, ICE1, ICE2, IFITM2, IFITM3, IGBP1, IK, ILF2, ILF3, IMP3, IMP4, IMPDH2, INCENP, ING3, INO80, INO80B, INTS1, INTS15, INTS2, INTS3, INTS4, INTS5, INTS6, INTS7, INTS8, INTS9, IPO11, IPO13, IPO7, IPO9, ISCA2, ISCU, ISG20L2, ISY1, JAZF1, JMJD6, KANSL1, KANSL2, KANSL3, KARS1, KAT5, KAT8, KATNB1, KCMF1, KCNA10, KDM2A, KDM8, KIAA1143, KIF11, KIF14, KIF18A, KIF18B, KIF20A, KIF23, KIF4A, KIN, KLC2, KLF7, KLHL11, KMT5A, KNL1, KPNA6, KPNB1, KRABD5, KRI1, KRR1, KRT10, KRT17, KRT8, KTI12, KXD1, LAMTOR2, LAMTOR3, LAMTOR4, LARS1, LARS2, LAS1L, LCE1C, LCE1E, LCN10, LENG8, LETM1, LIMS1, LIN52, LONP1, LPA, LRPPRC, LRR1, LRRC37A3, LRRC37B, LSG1, LSM10, LSM11, LSM2, LSM3, LSM4, LSM5, LSM6, LSM7, LSM8, LST1, LTB4R2, LTBP3, LTV1, LUC7L3, LURAP1, LYRM4, MAD2L1, MAD2L2, MAGOH, MAK16, MANF, MARS2, MASTL, MAT2A, MAU2, MAX, MBTPS1, MBTPS2, MCL1, MCM2, MCM3, MCM3AP, MCM4, MCM5, MCM6, MCM7, MCMBP, MCRS1, MDN1, MED1, MED10, MED11, MED12, MED14, MED17, MED18, MED20, MED21, MED22, MED26, MED27, MED28, MED29, MED30, MED31, MED4, MED6, MED7, MED8, MED9, MEPCE, METAP1, METAP2, METTL1, METTL14, METTL16, METTL17, METTL23, METTL3, MEX3A, MFAP1, MFN2, MICOS10, MIOS, MIPEP, MIS12, MIS18A, MIS18BP1, MKRN1, MLST8, MMGT1, MMS19, MMS22L, MNAT1, MOB4, MOCS3, MOG, MOK, MPHOSPH10, MRE11, MRGBP, MRPL1, MRPL10, MRPL12, MRPL13, MRPL14, MRPL15, MRPL16, MRPL17, MRPL18, MRPL19, MRPL2, MRPL20, MRPL21, MRPL22, MRPL24, MRPL27, MRPL28, MRPL3, MRPL32, MRPL33, MRPL34, MRPL35, MRPL36, MRPL38, MRPL39, MRPL4, MRPL41, MRPL43, MRPL44, MRPL45, MRPL49, MRPL50, MRPL51, MRPL53, MRPL54, MRPL55, MRPL57, MRPL9, MRPS10, MRPS11, MRPS12, MRPS14, MRPS16, MRPS18A, MRPS18B, MRPS2, MRPS21, MRPS22, MRPS23, MRPS24, MRPS25, MRPS26, MRPS27, MRPS28, MRPS31, MRPS34, MRPS35, MRPS5, MRPS6, MRPS7, MRPS9, MRTO4, MSRB1, MST1, MSTO1, MT2A, MTBP, MTG2, MTOR, MTPAP, MVD, MVK, MYBBP1A, MYBL2, MYC, MYCBP, MYO1H, MZF1, MZT1, NAA10, NAA15, NAA20, NAA25, NAA35, NAA50, NACA, NAE1, NAF1, NAGLU, NANOG, NAPA, NAPG, NARS1, NASP, NAT10, NBAS, NBEAL1, NBPF10, NBPF12, NBPF15, NBPF3, NCAPD2, NCAPD3, NCAPG, NCAPG2, NCAPH, NCAPH2, NCBP1, NCBP2, NCKAP1, NCOA4, NDC1, NDC80, NDOR1, NDUFA11, NDUFA2, NDUFA6, NDUFA8, NDUFAB1, NDUFAF3, NDUFAF7, NDUFAF8, NDUFB10, NDUFB3, NDUFB4, NDUFB6, NDUFB7, NDUFB8, NDUFS3, NDUFS5, NEDD1, NEDD8, NELFA, NELFB, NELFCD, NELFE, NEMF, NFATC2IP, NFKBIE, NFRKB, NFS1, NFYB, NFYC, NHLRC2, NHP2, NIFK, NIP7, NKAP, NLE1, NMD3, NMT1, NOB1, NOC2L, NOC3L, NOC4L, NOL10, NOL11, NOL12, NOL6, NOL7, NOL8, NOL9, NOLC1, NOM1, NOMO3, NOP10, NOP14, NOP16, NOP2, NOP56, NOP58, NOP9, NOPCHAP1, NOS1AP, NPAT, NPB, NPEPPS, NPIPA1, NPIPA5, NPIPB6, NPIPB8, NPLOC4, NPM1, NPM3, NR2C2AP, NRBP1, NRDE2, NRF1, NSA2, NSF, NSL1, NSMCE1, NSMCE2, NSMCE3, NSUN4, NUBP1, NUBP2, NUCLEOLIN, NUDC, NUDCD3, NUDT21, NUF2, NUFIP1, NUMA1, NUP107, NUP133, NUP153, NUP155, NUP160, NUP205, NUP214, NUP35, NUP43, NUP54, NUP62, NUP85, NUP88, NUP93, NUP98, NUS1, NUTF2, NVL, NXF1, OGFOD1, OGT, OIP5, OLFML3, OPA1, OR11H1, OR1D2, OR1E2, OR2T29, OR2T5, OR4K1, OR4N2, OR7A10, OR7A17, ORC1, ORC3, ORC4, ORC5, ORC6, OSGEP, OSTC, OTOP1, OTX1, OVCA2, PABPC1, PABPN1, PAF1, PAFAH1B1, PAK1IP1, PALB2, PAM16, PARN, PARS2, PAXBP1, PC, PCBP1, PCBP2, PCF11, PCID2, PCNA, PCNX3, PDAP1, PDCD11, PDCD2, PDCD5, PDCD6, PDCD6IP, PDCD7, PDPK1, PDRG1, PEF1, PELO, PELP1, PES1, PET117, PEX1, PFDN1, PFDN2, PFDN4, PFDN5, PFDN6, PFN1, PGAM1, PGD, PGK1, PGPEP1, PGS1, PHAX, PHB1, PHB2, PHF12, PHF5A, PI4KA, PIGH, PIK3C3, PIK3R4, PKM, PKMYT1, PLA2G10, PLEKHN1, PLK1, PLK4, PLRG1, PMF1, PMPCA, PMPCB, PNISR, PNKP, PNN, PNO1, PNPT1, POGZ, POLA1, POLA2, POLD1, POLD2, POLD3, POLE, POLE2, POLG2, POLR1A, POLR1B, POLR1C, POLR1E, POLR1F, POLR1G, POLR1H, POLR2B, POLR2C, POLR2D, POLR2E, POLR2F, POLR2G, POLR2H, POLR2I, POLR2J, POLR2K, POLR2L, POLR3A, POLR3B, POLR3C, POLR3D, POLR3E, POLR3F, POLR3H, POLR3K, POLRMT, POP1, POP4, POP5, POP7, POT1, POTEG, POTEI, POU5F1B, PPA1, PPA2, PPARGC1B, PPIA, PPIAL4C, PPIE, PPIH, PPIL1, PPIL2, PPIL4, PPP1CA, PPP1CB, PPP1R10, PPP1R11, PPP1R12A, PPP1R15B, PPP1R2, PPP1R7, PPP1R8, PPP2CA, PPP2R1A, PPP2R3C, PPP4C, PPP4R2, PPP6C, PPRC1, PPWD1, PPY, PRAMEF17, PRAMEF18, PRC1, PRDM10, PREB, PRELID1, PRELID3B, PRIM1, PRKRA, PRKRIP1, PRMT1, PRMT5, PRODH, PRORP, PRP4K, PRPF18, PRPF19, PRPF3, PRPF31, PRPF38A, PRPF38B, PRPF4, PRPF40A, PRPF6, PRPF8, PRRC2A, PRSS50, PSAT1, PSMA1, PSMA2, PSMA3, PSMA4, PSMA5, PSMA6, PSMA7, PSMB1, PSMB2, PSMB3, PSMB4, PSMB5, PSMB6, PSMB7, PSMC1, PSMC2, PSMC3, PSMC4, PSMC5, PSMC6, PSMD1, PSMD11, PSMD12, PSMD13, PSMD14, PSMD2, PSMD3, PSMD4, PSMD6, PSMD7, PSMD8, PSMD9, PSME1, PSME2, PSMG1, PSMG2, PSMG3, PSMG4, PSTK, PTBP1, PTCD1, PTCD3, PTK2, PTMA, PTPA, PTPMT1, PTPN23, PUF60, PWP1, PWP2, PYM1, PYROXD1, QRSL1, RAB18, RAB6A, RABGGTA, RABGGTB, RAC1, RAC3, RACGAP1, RACK1, RAD17, RAD21, RAD51, RAD51C, RAD51D, RAD9A, RAE1, RAN, RANBP2, RANGAP1, RARS1, RARS2, RBBP4, RBBP5, RBBP6, RBBP8, RBM10, RBM14, RBM17, RBM19, RBM22, RBM25, RBM28, RBM39, RBM4, RBM42, RBM48, RBM8A, RBMX, RBMX2, RBMXL1, RBX1, RCC1, RCC1L, RCL1, RCOR1, REV3L, REXO2, RFC1, RFC2, RFC3, RFC4, RFC5, RFFL, RFT1, RGP1, RHOQ, RHPN1, RIC1, RINT1, RIOK1, RIOK2, RMI1, RMP64, RNF113A, RNF123, RNF14, RNF168, RNF20, RNF4, RNF40, RNF8, RNGTT, RNMT, RNPC3, RNPS1, ROMO1, RPA1, RPA2, RPA3, RPAIN, RPAP1, RPAP2, RPAP3, RPE, RPF1, RPF2, RPL10, RPL10A, RPL11, RPL12, RPL13, RPL13A, RPL14, RPL15, RPL17, RPL18, RPL18A, RPL19, RPL23, RPL23A, RPL24, RPL26, RPL27, RPL27A, RPL28, RPL29, RPL3, RPL30, RPL31, RPL32, RPL34, RPL35, RPL36, RPL36A, RPL36AL, RPL37, RPL37A, RPL38, RPL39, RPL4, RPL41, RPL5, RPL6, RPL7, RPL7A, RPL7L1, RPL8, RPL9, RPLP0, RPLP1, RPLP2, RPN1, RPN2, RPP14, RPP21, RPP30, RPP38, RPP40, RPS11, RPS12, RPS13, RPS14, RPS15, RPS15A, RPS16, RPS17, RPS18, RPS19, RPS19BP1, RPS2, RPS20, RPS21, RPS23, RPS24, RPS25, RPS27, RPS27A, RPS28, RPS29, RPS3, RPS3A, RPS4X, RPS5, RPS6, RPS7, RPS8, RPS9, RPSA, RPTOR, RPUSD3, RPUSD4, RRM1, RRM2, RRN3, RRP1, RRP12, RRP15, RRP7A, RRP9, RRS1, RSL1D1, RSL24D1, RSRC2, RTCB, RTEL1, RTF1, RTTN, RUMY4, RUVBL1, RUVBL2, SACM1L, SAE1, SAMM50, SAP130, SAP18, SAP30BP, SARNP, SARS2, SART1, SART3, SASS6, SBDS, SBNO1, SCAP, SCFD1, SDAD1, SDC1, SDE2, SDHA, SDHAF2, SDHC, SDHD, SEC13, SEC16A, SEC61A1, SEC61B, SEC61G, SEC62, SEC63, SEH1L, SEM1, SENP6, SEPHS2, SEPSECS, SERBP1, SET, SETD1A, SETD2, SETDB1, SF1, SF3A1, SF3A2, SF3A3, SF3B1, SF3B2, SF3B3, SF3B4, SF3B5, SF3B6, SFPQ, SFSWAP, SGF29, SGO1, SGPP1, SHQ1, SIGLEC14, SIN3A, SKA1, SKA3, SKIC8, SKP1, SKP2, SLBP, SLC16A5, SLC1A5, SLC25A10, SLC25A26, SLC25A3, SLC35B1, SLC35G6, SLC39A10, SLC39A7, SLC4A5, SLC7A5, SLC7A6OS, SLC9B1, SLU7, SLX9, SMAGP, SMARCB1, SMARCE1, SMC1A, SMC2, SMC3, SMC4, SMC5, SMC6, SMG1, SMG5, SMG6, SMNDC1, SMU1, SMUG1, SNAPC1, SNAPC2, SNAPC3, SNAPC4, SNAPC5, SNF8, SNIP1, SNRNP200, SNRNP25, SNRNP27, SNRNP35, SNRNP40, SNRNP48, SNRNP70, SNRPA1, SNRPB, SNRPC, SNRPD1, SNRPD2, SNRPD3, SNRPE, SNRPF, SNRPG, SNU13, SNUPN, SNW1, SOD1, SOD2, SON, SP2, SPATA31A6, SPC24, SPC25, SPCS2, SPCS3, SPDL1, SPDYE1, SPDYE2, SPOUT1, SPRTN, SPTLC1, SPTSSA, SRBD1, SRCAP, SRF, SRFBP1, SRP14, SRP19, SRP54, SRP68, SRP72, SRP9, SRPRA, SRPRB, SRRM1, SRRM2, SRRT, SRSF1, SRSF10, SRSF11, SRSF2, SRSF3, SRSF6, SRSF7, SS18L2, SSBP1, SSBP3, SSRP1, SSU72, SSX4, STARD7, STAT5A, STIL, STN1, STRAP, STRIP1, STX18, STX5, SUGP1, SUGT1, SUMO2, SUPT16H, SUPT4H1, SUPT5H, SUPT6H, SUPV3L1, SURF6, SYF2, SYMPK, SYS1, TACC3, TADA2A, TADA3, TAF1, TAF10, TAF12, TAF1B, TAF1C, TAF1D, TAF2, TAF5, TAF6, TAF7, TAF8, TAMM41, TANGO6, TARDBP, TARS1, TARS2, TBC1D28, TBC1D3, TBC1D3B, TBCA, TBCB, TBCC, TBCD, TBCE, TBL3, TBP, TCEAL9, TCERG1, TCOF1, TCP1, TEAD3, TEFM, TEKT2, TELO2, TEN1, TEPSIN, TERF1, TERF2, TEX10, TFAM, TFB2M, TFDP1, TFIP11, TFRC, TGS1, THAP1, THAP11, THAP12, THG1L, THOC1, THOC2, THOC3, THOC5, THOC6, THOC7, TICRR, TIGD1, TIMCC, TIMELESS, TIMM10, TIMM13, TIMM22, TIMM23, TIMM29, TIMM44, TIMM8A, TIMM9, TINF2, TIPIN, TKT, TLCD1, TLN1, TM7SF2, TMA16, TMED2, TMEM127, TMEM240, TMEM258, TMSB10, TMX2, TNNT2, TNPO3, TOE1, TOMM20, TOMM22, TOMM40, TONSL, TOP1, TOP2A, TOP3A, TOPBP1, TOR2A, TP53RK, TPI1, TPM4, TPR, TPRKB, TPT1, TPX2, TRA2B, TRAIP, TRAPPC1, TRAPPC11, TRAPPC3, TRAPPC4, TRAPPC5, TRAPPC8, TREML2, TRIAP1, TRIM49C, TRMT10C, TRMT112, TRMT5, TRMT6, TRNP1, TRNT1, TRPM7, TRRAP, TSEN2, TSEN34, TSEN54, TSFM, TSG101, TSPYL5, TSR1, TSR2, TTC1, TTC27, TTC4, TTF2, TTI1, TTI2, TTK, TUBA1B, TUBA1C, TUBB, TUBD1, TUBE1, TUBG1, TUBGCP2, TUBGCP3, TUBGCP4, TUBGCP5, TUBGCP6, TUT1, TVP23C, TWF1, TWNK, TXN, TXNL4A, TXNL4B, U2AF1, U2AF2, U2SURP, UBA1, UBA2, UBA3, UBA5, UBA52, UBAP1, UBC, UBE2D3, UBE2H, UBE2I, UBE2L3, UBE2M, UBE2N, UBE2Z, UBL5, UBQLN4, UBR4, UBR5, UBTF, UFL1, UFM1, UNC45A, UNC50, UPF1, UPF2, UPF3A, UQCC2, UQCRB, UQCRC1, UQCRC2, UQCRFS1, UQCRH, UQCRQ, URB1, URB2, URI1, URM1, UROD, USF2, USP10, USP17L5, USP19, USP36, USP37, USP39, USP5, USP7, USP8, USP9X, USPL1, UTP11, UTP15, UTP18, UTP20, UTP23, UTP3, UTP4, UTP6, UXS1, UXT, VARS1, VARS2, VBP1, VCP, VCX3A, VDAC1, VEZT, VHL, VMA12, VMA22, VMP1, VPS13D, VPS18, VPS25, VPS28, VPS29, VPS33A, VPS35, VPS37A, VPS37C, VPS41, VPS51, VPS72, WAC, WARS1, WBP1, WBP11, WBP1L, WDHD1, WDR1, WDR12, WDR18, WDR24, WDR25, WDR26, WDR3, WDR33, WDR4, WDR43, WDR46, WDR5, WDR54, WDR55, WDR7, WDR70, WDR74, WDR75, WDR77, WDR82, WDR83, WDR83OS, WDTC1, WEE1, WNK1, WTAP, XAB2, XPO1, XPO5, XRCC1, XRCC2, XRCC3, XRCC5, XRCC6, XRN1, XRN2, YARS1, YARS2, YBX1, YEATS2, YEATS4, YJEFN3, YJU2B, YKT6, YPEL1, YPEL5, YRDC, YTHDC1, YY1, ZBTB11, ZBTB17, ZBTB35, ZC3H18, ZC3H8, ZCCHC9, ZCRB1, ZFC3H1, ZFP69B, ZMAT2, ZMAT5, ZNF133, ZNF207, ZNF236, ZNF24, ZNF253, ZNF284, ZNF317, ZNF335, ZNF407, ZNF468, ZNF492, ZNF506, ZNF525, ZNF559, ZNF574, ZNF658, ZNF674, ZNF676, ZNF687, ZNF718, ZNF738, ZNF763, ZNF830, ZNG1B, ZNG1E, ZNHIT2, ZNHIT3, ZNHIT6, ZPR1, ZRANB2, ZRSR2, ZW10, ZWINT
Column: pone.0296029.s011.xlsx-Common_Essential_Genes-HugoSymbol
Caption: final datasets encompassed 8,395 patient-derived tumour samples representing 28 distinct human cancer types (see **S1 File**)  Supplementary data of light and dark genes and cancer studies.The spreadsheet contains the following results/datasets according to the sheet name. Pharos Data: The distribution of genes within each development level obtained from Pharos. Cancer studies: List and description of individual cancer studies from which our analyses are based. Cancer Mutations in each TDL: The number of cancers with mutations in each target development level (TDL) class related to Fig 1b. Specific Gene Mutations: Frequency of dark and light gene mutations across all cancer types for each gene. Percent Dark Gene Mutations: Percentage of dark gene mutations in each cancer type for each gene. Percent Light Gene Mutations: Percentage of light gene mutations in each cancer type for each gene. Common Essential Genes: Publication, antibody, and monoclonal antibody counts for common essential genes (both dark and light genes). Non-Essential Genes: Publication, antibody, and monoclonal antibody counts for non-essential genes (both dark and light genes).(XLSX)  Click here for additional data file

Genes (712): ABCG8, ACCSL, ACTL7A, ACTL7B, ACTL9, ADAD1, ADAM18, ADAM2, ADAM20, ADAM30, ADH7, AFM, AICDA, AIPL1, ALPI, ALX3, ANKRD30A, ANTXRL, APOA4, APOBEC1, APOF, AQP8, ARGFX, ART1, ASB17, ASIC5, ASZ1, ATOH1, ATP4B, ATP6V1G3, B3GNT6, BANF2, BARHL1, BMP10, BPIFA1, BPIFA3, BPIFB3, BPIFB6, BPIFC, BRDT, BSND, C10orf120, C10orf53, C16orf78, C17orf78, C1orf146, C20orf173, C8A, C8B, CABP2, CABP5, CABS1, CACNG2, CACNG3, CACNG5, CATSPER4, CCDC172, CCDC83, CCKAR, CCL1, CCT8L2, CD200R1L, CDCP2, CDX2, CEACAM7, CELA2A, CELA3A, CELA3B, CER1, CETN1, CFHR2, CFHR5, CHAT, CHRNA6, CHRNB3, CLCA1, CLDN17, CLEC2A, CLEC3A, CLEC6A, CLRN1, CNBD1, CNGB3, CNPY1, CNTNAP5, COL20A1, COX7B2, CRNN, CRX, CRYGB, CSH1, CSHL1, CSN2, CSN3, CST11, CST4, CST5, CST8, CST9, CST9L, CSTL1, CTCFL, CTRB1, CYLC2, CYP11B1, CYP11B2, CYP26C1, CYP2A13, CYP2C19, CYP4A22, CYP7A1, DAZL, DCAF4L2, DDI1, DDX4, DEFA5, DEFA6, DEFB118, DEFB123, DEFB126, DEFB127, DEFB129, DMP1, DMRT1, DMRTB1, DMRTC2, DPRX, DRD3, DRGX, DSG4, DSPP, DTX2, DUXA, EFCAB3, EGR4, ENTHD1, EVX1, F13B, FABP2, FCRL4, FEZF1, FEZF2, FFAR1, FGF3, FGF4, FGF6, FIGLA, FLG2, FNDC7, FNDC9, FOXB1, FOXB2, FOXD4L4, FOXE3, FOXN1, FOXR1, FRG2, FSCB, FUT5, FUT9, G6PC1, GABRA1, GABRA6, GALNTL5, GALR1, GALR3, GARIN3, GARIN4, GARIN6, GBP7, GCG, GCM2, GDF2, GFRA4, GFRAL, GH2, GHRH, GHSR, GJA10, GJA8, GK2, GKN2, GLRA1, GLT6D1, GML, GOT1L1, GPR139, GPR148, GPR151, GPR152, GPR26, GPR31, GPR32, GPR45, GPR52, GPR78, GPRC6A, GPX5, GPX6, GRM4, GRM5, GRM6, GSC2, GSTA5, GSX1, GSX2, GUCA2A, H1-8, H2AC1, H2BC1, H4C7, HAO1, HCRTR2, HDGFL1, HMX1, HOXB1, HOXD12, HRG, HRH3, HTN3, HTR1A, HTR3C, HTR3D, HTR3E, HTR5A, HTR6, IAPP, IFIT1B, IFNA10, IFNA14, IFNA16, IFNA17, IFNA2, IFNA21, IFNA4, IFNA5, IFNA6, IFNA7, IFNA8, IFNB1, IFNK, IFNW1, IL12B, IL13, IL17A, IL17F, IL21, IL22, IL25, IL26, IL3, IL31, IL36A, IL36B, IL36RN, IL38, IL9, INS, INSL5, INSL6, INSM2, INSRR, IQCF1, IRGC, ISX, IZUMO2, KASH5, KCNA10, KCNB2, KCNG4, KCNK10, KCNK16, KCNK18, KCNV1, KHDC3L, KIF2B, KIR2DL1, KIR3DL3, KLK12, KLK9, KRT2, KRT25, KRT26, KRT28, KRT33A, KRT35, KRT36, KRT37, KRT38, KRT40, KRT71, KRT73, KRT74, KRT75, KRT76, KRT77, KRT78, KRT82, KRT84, KRT85, KRT86, KRT9, LALBA, LBX1, LCN9, LCT, LGALS13, LGALS14, LHFPL5, LHX3, LHX5, LIM2, LIN28A, LIPM, LRIT1, LRIT2, LRRC10, LYZL1, LYZL6, MAS1, MAS1L, MBD3L1, MBD3L2, MBL2, MC2R, MC3R, MC5R, MEP1A, MEP1B, MEPE, MFRP, MMD2, MMP20, MMP21, MMP26, MMP27, MOGAT3, MORC1, MRGPRD, MRGPRX1, MRGPRX2, MRGPRX4, MS4A10, MS4A13, MS4A5, MSGN1, MT1B, MTNR1B, MUC17, MUC7, MYBPC3, MYF5, NANOGNB, NANOS2, NCR2, NDST4, NEBL, NEUROD2, NEUROD4, NEUROD6, NEUROG1, NLRP4, NLRP5, NLRP8, NLRP9, NMS, NOTO, NOX3, NPFFR1, NPHS2, NPSR1, NPVF, NR2E1, OC90, OLIG2, OLIG3, OPALIN, OPN5, OR10A2, OR10A4, OR10A5, OR10H1, OR10H2, OR10H3, OR10J1, OR10R2, OR10S1, OR10Z1, OR11A1, OR12D3, OR13C3, OR13D1, OR14A16, OR1A1, OR1A2, OR1D2, OR1E1, OR1E2, OR1G1, OR1L6, OR1N2, OR1S2, OR2AK2, OR2AT4, OR2C1, OR2C3, OR2D2, OR2D3, OR2G2, OR2G3, OR2H1, OR2J2, OR2L3, OR2T1, OR2T10, OR2T12, OR2T2, OR2T27, OR2T33, OR2T4, OR2T5, OR2W1, OR3A1, OR3A2, OR3A3, OR4C11, OR4C3, OR4D1, OR4D10, OR4D11, OR4D9, OR4K17, OR51B6, OR51D1, OR51F2, OR51T1, OR51V1, OR52A1, OR52A5, OR52B2, OR52B6, OR52E8, OR52I2, OR52K2, OR52L1, OR52M1, OR52W1, OR56A1, OR56A4, OR56B1, OR5AU1, OR5C1, OR5I1, OR5M1, OR5M10, OR5P2, OR5P3, OR5T1, OR5T2, OR5T3, OR5V1, OR5W2, OR6A2, OR6K6, OR6S1, OR6V1, OR7A17, OR7C2, OR7D4, OR7G2, OR8A1, OR8B8, OR8G5, OR8U1, OR9Q2, OTOP1, OTOP3, OTOR, OTP, OTX2, PANX3, PAX1, PAX4, PBOV1, PDCL2, PDE6H, PDILT, PDX1, PDYN, PGK2, PGLYRP2, PGLYRP3, PIWIL1, PIWIL3, PLA2G2E, PLA2G2F, PLA2G4E, PNLIP, PNLIPRP1, PNPLA5, POM121L12, POTED, POTEG, POTEH, POU4F2, POU4F3, POU5F2, PPP3R2, PRAMEF1, PRAMEF2, PRAMEF4, PRAMEF7, PRB1, PRB4, PRDM13, PRDM14, PRDM7, PRDM9, PRG3, PRLH, PRLHR, PROP1, PRSS33, PRSS37, PRSS38, PRSS55, PRSS58, PSKH2, PTF1A, RAX, RAX2, RBM46, RBMXL2, RBP3, RBPJL, RD3, RDH8, REDIC1, REG3A, RESP18, RETNLB, RFPL3, RFPL4B, RFX6, RHO, RNASE10, RNASE11, RNASE12, RNASE13, RNASE8, RNASE9, RND2, RNF113B, RNF17, RP1, RP1L1, RPE65, RPTN, RTP1, RTP2, RXFP2, RXFP3, S100A7A, SAMD7, SCGB1D1, SCN10A, SCRT2, SDR9C7, SEC14L3, SEMG2, SERPINA12, SERPINA9, SERPINB12, SHCBP1L, SI, SIGLECL1, SIX6, SLC10A2, SLC13A1, SLC17A2, SLC17A6, SLC18A3, SLC22A12, SLC22A13, SLC22A25, SLC22A6, SLC22A8, SLC22A9, SLC25A2, SLC25A31, SLC2A2, SLC2A7, SLC32A1, SLC34A1, SLC36A3, SLC39A12, SLC6A18, SLC6A5, SLC6A7, SLC7A13, SLCO1B1, SLCO6A1, SLITRK1, SOHLH1, SOX1, SOX14, SP8, SPACA1, SPACA7, SPATA16, SPATA21, SPEM1, SPINK14, SPO11, SPPL2C, SPRR4, SSTR4, STATH, SULT6B1, SUN5, TAAR1, TAAR2, TAAR5, TAAR6, TAAR8, TAS1R2, TAS2R1, TAS2R13, TAS2R16, TAS2R39, TAS2R40, TAS2R41, TAS2R42, TAS2R43, TAS2R46, TAS2R50, TAS2R60, TAS2R7, TAS2R8, TAS2R9, TBC1D21, TBPL2, TBR1, TBX10, TCHHL1, TEDDM1, TEX101, TEX55, TFAP2D, TGM6, TKTL2, TLX1, TMEM132D, TMEM174, TMEM207, TMEM225, TMIGD1, TMPRSS11A, TMPRSS11B, TMPRSS11F, TMPRSS12, TMPRSS15, TNR, TPD52L3, TPH2, TPRX1, TPTE, TREML4, TRHR, TRIM40, TRIM42, TRIM43, TRIM48, TRIM60, TRIM67, TRIML1, TRPC7, TRPM1, TRPV5, TSGA13, TSHB, TSPAN16, TSPO2, TSPYL6, TSSK1B, TSSK2, TXNDC8, TYR, UBQLN3, UMOD, UROC1, USP29, UTS2R, VAX1, VN1R2, VN1R4, VPREB1, VRTN, VSX2, WFDC10A, WFDC11, WFDC9, XKR7, ZG16, ZIM3, ZNF648, ZNF679, ZNF804B, ZNRF4, ZP2, ZP4, ZSWIM2
Column: pone.0296029.s011.xlsx-Non-Essential_Genes-HugoSymbol

Genes (32): ACSL4, AGFG1, ALAD, CBFB, COG7, DENND4A, EBF1, EEFSEC, EP300, FAR1, GCLC, GFI1, GNG5, IRF4, ITPK1, MBNL1, MCL1, MEF2C, MEF2D, NAMPT, NMNAT1, NPRL2, PBX2, PEX7, PIM2, POU2AF1, PPCDC, RICTOR, RUNX1, SRP19, UBE2J2, VPS45
Column: pone.0296029.s013.xlsx-PI3K_MTOR_CRISPR-Unnamed_1
Caption: then compared the mean dose responses of 397 pathway inhibitors (S3A Fig, also see **S3 File**)  Dose-response of cancer cell lines.The spreadsheet contains the following results/datasets according to the sheet name. Between Cell line Dose Responses: mean difference comparison of the dose-responses to pathway inhibitors between the cancer cell lines that have a higher dependence on dark and light genes and those with a lower dependence on dark and light genes as defined using the CRISPR-derived gene dependence scores (see methods section). Mutations Gene Drug Response: mean dose-response comparison between cell lines that have a mutation(s) in a particular gene versus those that do not have a mutation(s) in that particular gene. Pathways: List of pathways from which our analyses are based. Pathway Inhibitors: List of pathway inhibitors from which our analyses are based. The rest of the sheets contain drug sensitive and resistant genes for all 24 pathways (e.g., PI3K MTOR), PI3K MTOR CRISPR: genes that are associated with significantly increased sensitivity to different pathway inhibitors in cell lines demonstrating higher dependence on the specific gene(s) for their fitness. And genes that are associated with a significant resistance to different pathway inhibitors in cell lines demonstrating higher dependence on the specific gene(s) for their fitness. PI3K MTOR Mutation: genes that are associated with significantly increased sensitivity to different pathway inhibitors in cell lines that have mutations in the specific gene. And genes that are associated with significant resistance to different pathway inhibitors in cell lines that have mutations in the specific gene.(XLSX)  Click here for additional data file

Genes (10): ARHGEF7, CTNNB1, DCTN1, GALNT6, KLF5, KRT79, MAN2C1, MAP3K3, PF4, TUBB4B
Column: pone.0296029.s013.xlsx-PI3K_MTOR_CRISPR-Unnamed_9

Genes (13): AP2A2, BTG3, C1QL3, DOT1L, EEPD1, FAM185A, FUS, GJB5, GRHL3, RAP1GDS1, SMAD5, TMPRSS13, TPST1
Column: pone.0296029.s013.xlsx-PI3K_MTOR_Mutation-Unnamed_1

Genes (33): ACSL4, ALAD, ALAS1, ATP1B3, ATP6V0A2, CAB39, CAD, CARS2, CBFB, CCND3, DENND4A, EP300, FAR1, GFI1, GPX4, ITPK1, LDB1, LIPT1, MBNL1, MCL1, MEF2C, NMNAT1, NPRL2, PEX7, PIM2, PPA2, PPCDC, RUNX1, TSC1, UBE2J2, UROS, VPS45, ZEB2
Column: pone.0296029.s013.xlsx-RTK_CRISPR-Unnamed_1

Genes (8): ANKFY1, ATXN10, DCTN1, KLF5, PAX8, PRP4K, SOCS3, TUBB4B
Column: pone.0296029.s013.xlsx-RTK_CRISPR-Unnamed_9

Genes (9): BTG3, CBFA2T3, CCDC43, CENPL, DNAJB1, OPLAH, SLC12A6, SLC22A16, SNRNP200
Column: pone.0296029.s013.xlsx-RTK_Mutation-Unnamed_1

Paper: PMC10732413 (part 1 of 6)
